Paper: PMC9326259
Source: Rummagene, which extracts columns of genes from supplementary tables. Genes are given as human symbols even where the study used another organism, and not in the table's order.

Column: fmed-09-891230.nxml--Target
Caption: binding affinities of six key compounds to the core targets were below −5 kcal/mol (**Table 2**)  Molecular docking of active compounds and core targets in EJSWAKT1IL6CASP3TNFTP53
Genes (5): AKT1 CASP3 TP53 TNF IL6
